Source: Rummagene, which extracts columns of genes from supplementary tables. Genes are given as human symbols even where the study used another organism, and not in the table's order.

Genes (54): ACAA1, ACAD9, ACADL, ACADM, ACADS, ACO2, ACSS1, ALDH1A2, ALDH1A3, ALDH2, ALDH9A1, ALDOB, ATP5MF, COX4I1, COX5A, COX6A1, COX7A2, DLD, ETFDH, EZR, FABP1, FABP2, FBP1, GOT2, HADH, HADHB, HKDC1, LDHB, MTTP, NDUFA10, NDUFA12, NDUFA2, NDUFA5, NDUFA6, NDUFA8, NDUFB9, NDUFS1, NDUFS2, NDUFS3, NDUFS4, NDUFS7, NDUFV1, NDUFV2, PNLIP, SCARB1, SDHA, SDHB, SDHC, SLC27A4, SUCLA2, SUCLG1, TPI1, UQCRC2, VIL1
Column: main.nxml--Short_name
Caption: in the present study and the proteins involved in these processes are listed in **Table 6**  Selected differentially expressed proteins in duck mucosa caused by riboflavin deficiency (RD)ACSS1ALDH1A2ALDH9A1ALDOBDLDFBP1HKDC1TPI1ALDH1A3LDHBACAA1ACADLACADMACADSACAD9ETFDHALDH2HADHBHADHACO2SDHASDHBSDHCSUCLA2SUCLG1COX4I1COX5ACOX6A1COX7A2NDUFA10NDUFA12NDUFA2NDUFA5NDUFA6NDUFA8NDUFB9NDUFS1NDUFS2NDUFS3NDUFS4NDUFS7NDUFV1NDUFV2UQCRC2ATP5MFPNLIPFABP1FABP2GOT2MTTPSCARB1SLC27A4VIL1EZR

Paper: PMC9860382
